Paper: PMC13657218
Gene lists read by software from the paper's tables and supplementary files (Rummagene). Names were converted to human gene symbols, whatever the organism studied; row order is not kept.

Column: mmc1.pdf-2-Gene
Genes (7): IL6 SOD2 PRG4 ACAN MMP13 MMP1 TXNRD1

Column: mmc1.pdf-4-Unnamed_0
Genes (10): COL2A1 ACAN TXNRD1 PRG4 RPLP0 SOD2 GAPDH MMP1 IL6 MMP13

Column: mmc2.xlsx-Sheet1-gene_name
Genes (463): CYLD BGN SAA1 LIF LPAR1 CCN5 RPL15 MGST1 SGCD CD82 PIEZO2 TXNRD1 COMP ZFP36L1 RIPK2 ANGPTL4 SLC39A14 CHI3L2 CEBPB ATOH8 RPL11 CTSD ATP6V0B ACSL4 ENAH AMPD3 MMP10 NFE2L2 SSH1 ZNF503 RPL10A ZFP91 SMOC2 VEGFA RPS18 TOR4A SLC7A2 ENPP2 FOSL2 ANTXR1 PMP22 ISLR MAN1A1 IRAK3 CD164 TM4SF1 BMP2 BACH2 AEBP1 PDGFRA SMIM3 DSEL FAM114A1 FTH1 ACKR3 AKR1B1 LAMP2 RELB KCNMB1 ZFP36L2 RPL12 STC1 DEPP1 AEN NFIB SDF2L1 SLC16A1 SLC43A2 TMEM132A PPP1R3C CEMIP ITGBL1 QSOX1 MET RSPO2 TPT1 TNFAIP6 MRPL14 EVL NFE2L1 TEAD1 SQOR TLCD2 MT1F MT-ND1 NFIA GSN TLR2 CLU MMP3 IER5L IER3 RACK1 GALNT1 LRRN3 TENT5A BDKRB1 SLC43A3 TMX2 CTSF SLC2A3 ERRFI1 SNAI2 HCK CCT5 FN1 VWA5A CXCR4 WWP2 MAP2K3 CCL5 COL5A1 CCL20 COL7A1 CTSB LRP1 IRAK2 ABCA1 TCF4 NOD2 DUSP6 IL15RA GALNT10 GCLM OMD RPS4X MAN2A1 MXRA8 ACSL1 CXCL5 PXDN COL6A3 PCBP1 PPP2R3C COL6A1 FZD8 MARCKSL1 SDC4 TIMP1 OSGIN2 GNG11 SOD2 SELENOS RPL31 LDLRAD3 SLC5A3 CPQ RPS8 TNFAIP8 DPYSL3 TRIB2 DTX2 CTSS DNAJB11 CETN3 JAK2 PILRA CELF1 TGFB2 CYP26B1 CYCS OGN MT3 TBX3 SIRPA PGF ID1 GCH1 CXCL3 RPL7A DPYSL2 C1S H1-10 HECW2 PRG4 TUBA1A PIK3R3 EIF3E BIRC3 MRPS6 DDAH2 UGCG PSMB7 IL1B TXNIP IGFBP7 PLPP3 NDFIP2 CCNG2 BMP6 ENPP1 IL23A SQSTM1 VIM IFI16 COL1A1 MT1M MT1E CDKN1C WBP1L GPD2 ST3GAL1 RPS23 NAMPT TWIST1 GLCCI1 DNER PRRX1 FOXN3 RGS3 HM13 PTGES YBX3 TMEM63B SCRG1 CRTAC1 KDM3A IL13RA1 HEXB CLUH RPL34 ABI3BP COXFA4L2 CD99 RPL10 RUNX1T1 TIAM2 WWTR1 OLFML3 KYNU C3AR1 RPS21 CD70 CXCL8 SDC2 PSMD8 LACC1 GADD45A COXFA4L3 MMP1 ID4 PRUNE2 ARLN SCD NDP ZNF827 VCAM1 IL11 PLEKHA4 NNMT RPL3 PTTG1IP LIMK2 SELENOK CD63 HTRA1 PIM3 ITPR3 DUSP4 CCN2 NAP1L1 AHNAK EMP2 PHLDA2 ATP1B3 IL1RN EHD1 HYOU1 MDM2 ANXA2 DST SLFN5 CD55 RHOBTB3 NOP53 CA12 LNPEP PPP3CA IGF1 BDKRB2 CKAP4 ELF3 HLA-A SPARC POSTN CLGN RPLP0 RGS16 PMEPA1 STC2 SRC S100A13 NRP2 RERE JARID2 CMIP PREX1 FBLN1 PAPPA ZC3H12A MAFG HSD11B1 MTHFD2 EMC6 VCAN ABHD17C CHST11 MYO1B CCND1 FADS3 LTBP2 HLA-B SERPINE2 SPOCK1 SGCB LPCAT1 DCN MT1G NFIC EDIL3 SLC38A2 TNFAIP3 ATP1B1 BCL2A1 SRGN APLN CAMK2N1 PDK4 IL6 MAP3K20 MFSD2A LAMB3 LAMB1 BMPR2 MPHOSPH6 NREP RPS24 G0S2 PALMD ITGB8 A4GALT CXCL1 MXRA5 ITGA11 ITPRIP C1QTNF1 ESRRA SLC39A8 COL14A1 LTBP1 NME4 OGFOD1 GNAS ITGA1 BDNF EDEM3 FGF2 TMEM51 STAT3 APCDD1L FAM43A RPS25 NOS2 ANGPTL2 HMOX1 MARCKS SLC29A1 ARMCX1 TTC3 SEMA5A ANAPC16 NFKB1 EREG C3 CXCL2 RELA GALNT15 SMAD6 SAMD11 KANK2 CCL2 SLC7A11 CACUL1 GFPT2 SELENOM CSF3 REV3L IBSP DAB2 DLX3 GPNMB CTHRC1 PIM2 LTBP3 AQP9 H1-0 TBL1X RIPOR2 MAPKAPK2 MAOB DIO2 FGF1 ST6GALNAC4 PLA2G2A NFKBIA TFPI2 IRS1 TSPAN6 MT2A PID1 C2CD4A LEPR SLC11A2 KMT2E C1GALT1 FXR2 IRF1 CD109 DAZAP1 NTRK2 TNFRSF1B ID3 EFEMP1 CDV3 NFKBIZ CHSY1 RPL9 PDGFRB INHBA RDH11 RBMS1 CCN1 PLEKHA3 NINJ1 COL5A2 VMP1 PRDX1 ZKSCAN1 PTGS2 ATP2B1 MT-ND6 STMN1 MGP POU2F2 COL27A1 GLIS3 WTAP NFATC4 FOXQ1 MMP13 RPL30 AKR1C2 ANKH TNFAIP2 COL1A2 CADM1 ZNF395 TNC CXCL6 TBX2 DCAF1 PCOLCE RASD1

Column: mmc3.xlsx-Sheet1-gene_name
Genes (68): RELB NFKBIA VCAM1 ZFP36L2 TXNRD1 GPAM PALLD REV3L MMP9 CXCL16 PSME2 IFIT2 MMP12 BGN AEBP1 IL34 LTBP2 RND3 PITRM1 ACAN FBXL2 EGFL6 RPL7A RAB13 COX7A1 FMOD CXCL6 SEC61G CD9 SLC7A2 COL11A1 IER3 KIF13A HYPK GLUL ASPN ADAMTS4 EFEMP1 S100A12 FADS1 TXN CYP1B1 FTH1 PTGES CCL20 RAP1B PDGFRA CFB FOLR1 SOD2 MMP13 SIX1 MRPS33 ENPP1 MMP1 INHBA OPTN RIGI SLC24A4 G0S2 CYP1A1 ECM1 BIRC3 UACA SEMA3C COLEC12 FADS2 IGF1

Column: mmc4.xlsx-Sheet1-gene_name
Genes (130): ETS2 CHI3L1 RND1 HK1 TNIP1 HOXA10 POLR2F SLC29A1 FTH1 BACE2 PTP4A2 FBN1 GLS GGNBP2 CCNI EEF1D PDK4 CD44 ENO1 AEBP1 MMP13 ERP29 CFL2 BIRC3 NPM1 COL5A2 DCN LOXL2 FTL FAU TSPO STEAP4 IFNGR2 CSNK1A1 VCAN RPL24 NDRG1 IGFBP5 MSMP ECRG4 LUZP1 CTSK ANTXR2 CA12 SFXN1 NIBAN1 ITGA6 CD63 RPLP1 LTBP1 ADAMTSL3 BHLHE41 SCPEP1 IFI6 OGN PYGL ARG2 SULF2 DEGS1 ITSN1 CAPG ITGAV SNX6 CDC5L TIMP3 RPL36AL POLR1F PPP3CA LDHA CDO1 NFKBIA MMP1 APOD OXR1 SDC2 RARRES2 TIMP2 HSD11B1 RBM8A LMCD1 PLIN2 UACA GPCPD1 DCLK3 VNN1 SAT1 ARAP1 VIM CETN3 PSMD7 PLPP3 SOD2 NEK6 TAPBP PTN CENPF SDCBP ATRX PDGFRA ADGRA3 MGP KARS1 LVRN ATP6V1E1 VDAC3 SRA1 GGTA1 TPM1 ADAMTS4 ATP1A1 GFPT2 PKM NLRP3 KMT2E ARHGAP28 COL11A1 CLMP ACSL4 NEXN NPEPPS PSMD11 MYH10 C1S ADAMTS5 FGFR2 COL12A1 ACSL3 SLC25A4 UGP2 TRIM63
